Paper: PMC11031975
Source: Rummagene, which extracts columns of genes from supplementary tables. Genes are given as human symbols even where the study used another organism, and not in the table's order.

Column: 12913_2024_Article_10892.nxml-Table_1-Conversation
Genes (12): BBS9, C12orf57, C2, C3, C4A, C5, C6, C7, C9, PLAC8, SUPT20H, TBL1XR1
